Source: Rummagene, which extracts columns of genes from supplementary tables. Genes are given as human symbols even where the study used another organism, and not in the table's order.

Genes (5): APOL1, DIRAS3, NAMPT, P4HB, SPHK1
Column: 41598_2022_6334_MOESM2_ESM.docx-0-Gene; 41598_2022_Article_6334.nxml--Genes
Caption: of five selected PDEARGs using qRT-PCR. As shown in Fig. 3E and Supplementary Table **2**  Supplementary Table S2

Paper: PMC8828781
